Gene lists read by software from the paper's tables and supplementary files (Rummagene). Names were converted to human gene symbols, whatever the organism studied; row order is not kept.

Genes (5): C4A, C5, C7, CD2, CD4
Column: 221_2016_Article_4561.nxml--MAS
Caption: who met the following criteria participated in the study of the 58 inpatients and **1**  Profiles of patients with spinal cord injuryC4C1T4T11C5C7

Paper: PMC4851690
